Paper: PMC8141224
Source: Rummagene, which extracts columns of genes from supplementary tables. Genes are given as human symbols even where the study used another organism, and not in the table's order.

Column: 41065_2021_179_MOESM1_ESM.xls-0-100相似基因-100_genes_similar_to_RFC2
Caption: was performed by Metascape (Fig. 5a). In the input list of 100 similar genes (**S1**)  Additional file 1
Genes (100): ERCC6L, MCM3, WDR62, PLP2, KPNA2, GPSM2, GIT1, CDCA2, RBM10, MCM7, MKI67, NABP2, HCFC1, KIF11, LARP4B, MCM2, NCAPG2, PCLAF, PHTF2, MCM6, NUP205, MCRS1, CDC6, SLC25A19, FEN1, RNASEH2A, KIF4A, DDX23, MELK, CENPI, IQCC, SKA1, RNF34, GNB2, TIMELESS, CDT1, CASP2, MCM10, TMEM201, RBBP7, DYNC2I2, DNMT1, SRSF9, PRIM2, ZWINT, RHNO1, SPATS2, POLD3, UBE2T, H2AZ2, FOXM1, XRCC2, TYMS, HSPA14, NUP210, E2F2, STIL, PRR11, USP1, FANCI, CHAF1B, RRM1, CDK2, RBBP8, CLSPN, TMEM106C, ECT2, GINS1, NSUN5, GMPS, ORC1, DBF4, KIFC1, MYO19, KIF2C, POLA1, POLA2, RFC4, RUSC1, EZH2, RFC5, PHF19, PAQR4, TCF19, MACROH2A1, COA1, RBM17, MCM4, CIP2A, MYBL2, RACGAP1, SGO1, CDCA8, PLK1, CCNF, TPX2, ASF1B, KIF18B, ANLN, RBL1
